Gene lists read by software from the paper's tables and supplementary files (Rummagene). Names were converted to human gene symbols, whatever the organism studied; row order is not kept.

Genes (8): CD4 MME CD14 CR2 CD27 CD38 CD5 CD19
Column: 41586_2024_7079_MOESM4_ESM.pdf-2-CD4

Paper: PMC10937377
